Paper: PMC4335312
Source: Rummagene, which extracts columns of genes from supplementary tables. Genes are given as human symbols even where the study used another organism, and not in the table's order.

Column: v1.xml-Table_2-Protein_Gene
Genes (9): CYP1A2, CYP2C19, CYP2C9, BRD2, UGT1A1, CYP3A4, CYP2B6, TPMT, CYP2D6
